Gene lists read by software from the paper's tables and supplementary files (Rummagene). Names were converted to human gene symbols, whatever the organism studied; row order is not kept.

Genes (23): CNR1, CSF1R, CLDN5, LDB2, PLP1, VCAN, AQP4, OLIG1, GAD2, GFAP, PDGFRA, CD74, CX3CR1, CCK, GRIN1, RBFOX3, MOBP, FLT1, P2RY12, GJA1, GAD1, RORB, ST18
Column: ALZ-20-1334-s003.xlsx-Table_S3-Unnamed_2

Paper: PMC10916937
